Source: Rummagene, which extracts columns of genes from supplementary tables. Genes are given as human symbols even where the study used another organism, and not in the table's order.

Genes (38): ACTB ACTN4 ATP5F1A CLTC COCH COL14A1 DDX5 DHX9 EEF1A1 EWSR1 FUS H1-2 H2AC20 H4C1 HNRNPA1 HNRNPA2B1 HNRNPD HNRNPH1 HNRNPK HNRNPU HNRNPUL1 HSPA5 HSPA8 HSPA9 KRT1 KRT10 LMO7 MPZ MYH14 MYH9 MYO6 RPL7A SERPINH1 SPTAN1 SPTBN1 TUBA1B TUBB VIM
Column: 41467_2019_Article_9074.nxml--Protein_ID
Caption: Approximately 500 proteins were identified (the full data sets are available as Supplementary Data **1**)  Co-Immunoprecipitation identifies LMO7-interacting proteinsWTMYH14GM17190LMO7KRT10ATP5F1AKRT1ACTN4MYO6MYH9COCHCOL14A1SPTBN1CLTCHIST1H4AHIST1H1CSPTAN1EEF1A1MPZSERPINH1HIST2H2ACRPL7ATUBA1BIGHG3ACTBTUBB5EWSR1HNRNPKHNRNPUL1VIMHSPA8HSPA9HNRNPH1DDX5HNRNPDHNRNPUHSPA5HNRNPA2B1DHX9HNRNPA1FUS

Paper: PMC6408450
